Paper: PMC4289115 (part 2 of 16)
Source: Rummagene, which extracts columns of genes from supplementary tables. Genes are given as human symbols even where the study used another organism, and not in the table's order.

Column: NIHMS636733-supplement-1.xlsx-Supplementary_Table_7-Unnamed_23
Caption: We searched publically available databases, published reports, and our unpublished sequencing data (**Supplementary Table 1**)
Genes (153): ACSL4 ADAM17 ADAM22 ADCY9 AFG3L2 AGPAT2 AK2 AK4 AKAP10 ALDH1A1 ALDH1L2 ALDH5A1 ALDH7A1 AMACR AMD1 ANKRD13C ANP32E ANTXR2 APOBEC3G AQP3 AQP5 ARF4 ARHGAP11A ARHGAP5 ARL1 ARSD ASPH ASPM ATAD2 ATN1 ATP11A ATP6AP1 ATP6V1C1 ATRNL1 ATRX ATXN3L AXL B4GALT1 BACE2 BCL2 BCL2L2 BCL3 BEX4 BMERB1 BMP7 BMPR1A BNIP3 BRAF BRDT BRS3 BTG3 BTN3A2 BUB1 BUB3 C8B CACNA2D1 CADM3 CALM1 CALM2 CAMK4 CAMKK1 CAP1 CBL CBX4 CCDC121 CCDC181 CCL11 CCP110 CCT5 CD1A CD22 CD300A CD36 CD48 CD86 CDC42BPA CDK6 CDKN1B CEACAM1 CEACAM3 CHEK1 CHST7 CLDN11 CLU CNIH4 COBL COPS5 CPE CREB3L2 CSAG2 CSNK1E CYP51A1 DBF4 DDR1 DLL1 DNAJB9 DPCD DRAM1 E2F8 ECM1 EPHB3 ERBB3 FAM3C FCGR2A FNTA GABARAPL1 GALNT1 GJB3 GLRX GNA15 GNAZ GPLD1 GPR176 GSDME HEXA HEY1 HSPA5 IGFBP3 ILRUN KAT6A KAZN KNSTRN KRAS LARP4B LOXL3 MCM2 MKI67 MKNK2 MOGS MYRF NADSYN1 NAV3 NEU1 NMRK1 NSG1 PAXBP1 PGCKA1 PIK3CG PLCG1 PPY PRCC PRKAA2 PRSS1 RAB4A RAF1 RB1 RGS17 RPN2 S100A11 SEMA6A TENT2 TUBB4B ZFTA

Column: NIHMS636733-supplement-1.xlsx-Supplementary_Table_7-Unnamed_24
Caption: We searched publically available databases, published reports, and our unpublished sequencing data (**Supplementary Table 1**)
Genes (156): ACSL5 ADAM19 ADAR ADRA1B AGPAT3 AGXT AK4 AKAP1 AKAP11 ALDH1B1 ALDH6A1 ALG1 AMBRA1 AMMECR1 ANKRD28 ANKRD40 ANTXR1 ANXA3 AQP6 AR AREG ARFGAP3 ARHGAP19 ARID4B ARL2 ART4 ASS1 ATG5 ATP6V0B ATP6V0E1 ATRX ATXN2L AURKA AURKC BACE1 BACH1 BCAM BCL11B BCL2 BCL6 BCLAF1 BLNK BMP2 BNIP2 BRD3 BST2 BTG3 BUB1B C1QTNF6 CA12 CALM3 CALML4 CAMK2G CAMKK2 CAMKV CARD19 CBX4 CCDC170 CCDC57 CCL20 CCL7 CCNG2 CCT8L2 CD2 CD247 CD248 CD34 CD6 CD96 CDC14B CDC6 CDH16 CDR2L CEACAM3 CFLAR CHEK2 CHKA CHRNA2 CLIP2 COL3A1 COL4A4 COLEC10 COX6A1 CPEB3 CRYBA1 CTBP1 CXCL1 CYB5D2 CYTL1 DAG1 DHRS7 DICER1 DUSP4 DUSP5 EAPP EDN2 EGLN1 EIF2S2 ENSA ETV5 EZH2 FEZ2 FRY GATA3 GATD3 GGH GM2A GPX1 GTF2A2 HEXB HGF HK2 HMOX2 HPN IFIT1 IGFBP1 ITPR2 KHDC4 KIF5B KLF10 KPLCE LDHB LY6D MACIR MAP4K3 MATN2 MCM3 MCUB MISP MOS MTHFD1 MTHFD2 NBPF10 NCOA3 NKAPD1 PBX1 PIK3R5 PMPCA PRSS3 PTGS2 PXDC1 RAF1 RAP2A RASAL2 RPS6KA1 RRAS2 RTN1 S100A10 SEL1L3 SEMA6D SESN2 SLC38A3 TMEM259 TMEM260 TOP6BL YWHAB

Column: NIHMS636733-supplement-1.xlsx-Supplementary_Table_7-Unnamed_25
Caption: We searched publically available databases, published reports, and our unpublished sequencing data (**Supplementary Table 1**)
Genes (150): ACSM3 ADAM20 ADCY7 AGPS AHCY AIFM1 AKT2 ALAS1 ALDH2 ALG3 ALMS1 ANAPC10 ANKRD49 ANO10 ANP32A AOC2 AOPEP AP1G2 APBA3 AQP8 ARAP2 ARHGEF37 ARID1A ARL6IP6 ARL8B ARMC8 ASS1 ATM ATP6V1B2 ATP6V1C1 AVIL AVPR1A B3GALNT1 B4GALT1 BABAM2 BCL2L1 BCL3 BCL9 BDNF BEGAIN BEX1 BICD2 BLVRA BMP6 BRD8 BST2 BTRC BUB3 CALCB CALM1 CALM2 CAMK2A CAMKV CAMTA1 CAP2 CAPZB CCL27 CCNB3 CCND2 CD22 CD247 CD48 CD55 CD79A CDH12 CDH16 CDK18 CDK6 CEBPB CEL CELA1 CEND1 CENPM CEP15 CFAP69 CIB1 CLK2 CLPS CNN3 COA1 COX7B COX7C CP CRABP2 CRTAM CTDNEP1 CTR9 CXCL10 CXCL8 CYCS DBP DCTN6 DDX50 DKK3 DNAJC9 EDN3 EED EFNA1 ELL2 EP300 F2RL1 FKBP2 FYN GCDH GK2 GLG1 GNB5 GREB1 H2AZ2 HHLA1 HSD11B1 HSD17B10 ITGA6 ITGAM ITPR3 KNG1 LAMP1 LARGE1 LBR LRP6 MAP1A MCM6 MDK MRPL9 MTNAP1 MTOR MX2 NEK2 NFKB1 NFKB2 PIK3R6 PIKFYVE PON3 POR RALA RBM34 RCAN1 REN RHOBTB3 RPS6KA5 SAP130 SAT1 SDC4 SHLD1 SIRPA SLC38A2 SMCO4 STK11 TCIM TGFBR2

Column: NIHMS636733-supplement-1.xlsx-Supplementary_Table_7-Unnamed_26
Caption: We searched publically available databases, published reports, and our unpublished sequencing data (**Supplementary Table 1**)
Genes (146): ACTL6A ADAM22 ADNP ADPRM AHCYL1 AIF1L AK2 ALDH18A1 ALDH2 ALDH3A2 ALKBH2 ALOX5 ANXA13 ANXA7 AOC3 AP1S2 AP3M1 AP4B1 APMAP ARAP3 ARID5B ARIH1 ARMCX2 ARSF ASF1A ATF1 ATG9B ATP2C1 ATP6V1F AURKA B3GALNT1 B3GNT5 BAG5 BAZ1B BCR BDH1 BHLHE40 BIRC5 BMERB1 BMP7 BMPER BMPR2 BNIP3 BTN3A3 C19orf73 C1QL1 CABYR CALD1 CAMK4 CAMKK1 CAPZA1 CARS1 CASP8 CAT CAV2 CBFA2T3 CD14 CD38 CD3E CD40 CD80 CDH16 CDIP1 CDK18 CDK20 CDKN2B CDO1 CEP41 CEP55 CETN2 CFHR2 CFI CHAD CIC CLSTN2 COL12A1 COL2A1 CPEB4 CRY1 CRYAB CRYGD CSE1L CUX1 CWC15 CXCL11 CYFIP2 CYP51A1 DDIT4 DDX54 DNAJB2 DRC8 DUSP4 EDEM3 EDRF1 EEF1A2 EFNB2 ENO2 F12 FADD FADS1 FOSL1 GABPB2 GNLY GOT2 GPR135 GRB7 HEXA HSPA1A HTR7 IK JAK1 KAT2B KHSRP KRT86 LAMP2 LRIG1 LRPAP1 MAGOHB MASP1 MKI67 MORC3 MYC NCR3 NR3C1 NT5C3A NT5DC2 NUPR1 PITPNB PRKCD RALB RAP1A RCOR3 RHOA SATB2 SCRN1 SERPINE1 SHC1 SIGIRR SIM2 SLC7A11 SNX13 SOX4 STAT1 TEX30 TMEM268 TP53

Column: NIHMS636733-supplement-1.xlsx-Supplementary_Table_7-Unnamed_27
Caption: We searched publically available databases, published reports, and our unpublished sequencing data (**Supplementary Table 1**)
Genes (148): ACTR1A ADA2 ADK ADRA1D AHSG AIP AK4 ALDH1B1 ALDH4A1 ALMS1 ALOX5AP AP2A2 AP3D1 AP4E1 APEH APH1B ARF4 ARFGEF1 ARK2N ARL4C ARMC1 ARPC4 ATG12 ATG3 ATP10B ATP2B3 ATP7A B4GALT6 BAALC BBS1 BCAR3 BCL2A1 BIRC3 BLMH BMAL2 BOD1 BOP1 BORA BRD9 BTG3 BUD31 BZW2 C1GALT1C1 C1orf56 C22orf31 CA12 CACNG1 CACYBP CALU CAMK2N1 CAP2 CASR CBFA2T3 CBS CCDC3 CCNG1 CCNG2 CD86 CDH4 CDK14 CDKN1C CEBPE CELA2A CENPU CETP CFDP1 CGA CGREF1 CHN2 CHRM5 CIRSR CKLF CKS2 CLCA2 CLDN8 CMA1 CMKLR1 COL3A1 CPD CRY2 CRYM CSDC2 CSNK2B CTH CXCL13 CYTH3 DCHS1 DDIT3 DDOST DLL1 DRG1 ECE1 EHF EIF5A2 ENDOD1 EPHB4 ERCC3 ERICH1 FDFT1 FKBP11 GADD45A GPD1 GPR171 GRHPR GRK4 GSN HDGF HSDL2 IER3 IL13RA2 ITGAE KIF5B KLF9 LILRB3 LSM4 MAP2 MAP3K4 MAPK1 MAT2A MYH3 NANOG NECTIN2 NOS1 NR3C1 NUSAP1 PAEP PCDH1 PEG10 PKP4 RALGDS RMC1 RPS6KA1 RPS6KC1 SDF2L1 SINHCAF SLC45A4 SMAD7 SNTB1 SOS1 SQOR SRSF11 STC2 TAC1 TGM2 TMEM74B WBP1L ZFTA ZMYND10

Column: NIHMS636733-supplement-1.xlsx-Supplementary_Table_7-Unnamed_28
Caption: We searched publically available databases, published reports, and our unpublished sequencing data (**Supplementary Table 1**)
Genes (147): ACTR2 ADNP AIFM1 AKAP1 ALDH5A1 ALDH6A1 AMACR AMD1 ANAPC15 ANKMY1 AOPEP AP3B1 AP3M2 AP4M1 APOLD1 ARHGAP35 ARHGEF4 ARMH3 ARRB1 ARVCF ASAH1 ATAD2 ATIC ATMIN ATP5F1A ATP5MJ ATRX BAMBI BCL2A1 BCL2L1 BIRC3 BLM BLVRA BMPR2 BPNT2 BRD1 C2CD2 C8A CAD CALB1 CALB2 CAPN2 CAPN7 CBX1 CBX3 CBX5 CBY1 CCND1 CCT4 CCT7 CD55 CD99 CDK3 CEL CELA2B CEP15 CHEK2 CHGA CHL1 CHRM2 CHRM5 CHRNA7 CHST12 CLDN1 CLDN17 CLDN8 CLIC1 CLMN CLSTN3 CMKLR1 CNTRL COL5A1 CRCT1 CSE1L CSNK1D CSTB CTSW CXADR CXCL16 DCP1A DDX17 DLX6 DNAJB9 DTX4 EDN2 ENOX2 EOGT EPHB2 EPS8 ERO1A ETNK1 EXOC2 FYB2 FZD2 GLRX GPR65 GRK2 GTF2I HADH HMMR IGF1R IL13RA1 IL33R INAVA JUND KLHDC3 KYAT1 LAP3 MACROH2A1 MAPT MGMT MINDY1 MLEC MMP24 MSR1 MYOG NARF NDUFA9 NFYA NREP NRIP1 NSG1 NTF3 PCK2 PDE1A PGM2L1 PLCB1 PLEKHS1 PLOD2 PNO1 RAP1A RNF126 RPS6KA2 SCAMP3 SLC2A6 SPARC SPINK1 SRC SS18 SUGCT TKTL1 TMEM268 TNS4 TRIB3 TSBP1 VAMP8 WIPF1

Column: NIHMS636733-supplement-1.xlsx-Supplementary_Table_7-Unnamed_29
Caption: We searched publically available databases, published reports, and our unpublished sequencing data (**Supplementary Table 1**)
Genes (145): ACKR3 ACTR3 ADNP2 ADSL AIMP2 AKAP10 AKAP9 ALDH7A1 ALG1 AMT ANAPC5 ANKRA2 AOPEP AP4B1 AP4S1 APEX2 APLP2 APOOL ARHGEF37 ARHGEF7 ASAH1 ATG3 ATM ATN1 ATP1B1 ATP5PO AVPR2 B3GNT4 BAZ2B BBIP1 BCLAF1 BIRC5 BMPR1A BNIP2 BRD4 C1QB C1orf115 C1orf226 C3orf52 CA12 CALCR CALHM2 CAMSAP1 CAMTA1 CAPN6 CBX3 CCDC86 CCKBR CCNA2 CD200 CD46 CD47 CDC6 CDK14 CDK6 CDKN2B CFHR5 CHGB CHRNA9 CLCA4 CLCN2 CLDN10 CLDN16 CLDN17 CLMB CNN2 CNTFR COBL COIL COL5A2 COL9A1 COMTD1 COXFA4L2 CSF2 CSNK1E CSNK2A1 CTNNA1 CXCL2 CYP1B1 DCTN6 DDX6 DHX34 DNAJC10 DNAJC15 ECI1 EEF1A1 EFNA1 ERGIC2 ESR1 EVL F11R FAM110C FAM111A FARS2 GART GFPT1 GZMA H3-3B HAO1 HECTD4 HPGD HSF2BP IL13RA1 INPP4B ITGA2 ITPR2 KIAA1549L KIF21B KNSTRN LDAH LRRC74A MACIR MAP2K1 MBNL2 MEGF9 MPRIP MTARC2 MTFR1 NDUFB2 NEU1 NFYB NOP2 OAS1 OLFML2A PDE1B PFN2 PLXND1 PNMA1 PPCS RACK1 RAF1 RAPGEF1 RBIS RPS6KA3 SAYSD1 SLC29A1 SLC37A1 STAT3 STC1 TAF15 TCAF1 TRIB1 TRIOBP VEGFA ZBED8

Column: NIHMS636733-supplement-1.xlsx-Supplementary_Table_7-Unnamed_30
Caption: We searched publically available databases, published reports, and our unpublished sequencing data (**Supplementary Table 1**)
Genes (142): ABITRAM ACVR1 ADSL AFF2 AKAP1 AKT1S1 ALAS1 ALDOB ALG3 ANKLE1 ANXA3 ANXA7 APBA3 APEX2 APOM ARAP2 ARCN1 ARL6IP5 ATP11A ATP11B ATP1A1 ATP2A3 ATP6AP2 ATRX BAHCC1 BBX BCAN BDKRB1 BLVRA BLVRB BMAL1 BPHL BRAF BTG2 C1QTNF1 C3AR1 C8orf33 CA5B CACNG6 CAPRIN2 CASK CAV1 CCL20 CCNB1 CCNB2 CCNC CD248 CD47 CD79B CD86 CDC40 CDK5R1 CDK8 CDKN3 CEACAM21 CFH CHRNG CLEC2B CLEC4A CLU CLUL1 CNR2 COBL COL17A1 COL2A1 COL9A3 COPRS COPS5 CORO2B CPEB2 CRABP1 CRLF1 CSF3 CSNK2A2 CXCL3 CYCS CYP24A1 DCLRE1A DENND1C DEXI DIP2A DLGAP2 DUSP5 EDNRB EFNB2 EID1 EIF3F EOGT FAM114A1 FAM13A FAM168B FERMT2 FGF19 GFOD1 GNS GZMB HMGA2 HPD HROB HSP90B1 HSPA1L IDE INPP5D ITGB1BP1 ITGB2 KRT4 KXD1 LEF1 LRATD2 MAST1 MPDZ MREG MYCBP MYL4 NEK2 NMRK1 NUP93 OARD1 OSBPL3 PARN PCDHB1 PCMT1 PCSK6 PHB2 PITX2 PLA2G4A POGK PTGS1 RAF1 RIT1 SHC1 SMYD3 SPINT1 SRF TFPI2 TGFB2 THEM6 TMA16 TMEM250 UBE2C VARS1 WARS1

Column: NIHMS636733-supplement-1.xlsx-Supplementary_Table_7-Unnamed_31
Caption: We searched publically available databases, published reports, and our unpublished sequencing data (**Supplementary Table 1**)
Genes (139): ACY1 ADSS2 AGGF1 AKAP10 ALAS1 ALDH18A1 ALKBH2 ALPL ANKRD18A AP1G2 APAF1 APPL1 ARFGAP3 ARGLU1 ARHGAP1 ARHGAP26 ARRB1 ASH2L ATP11B ATP13A3 ATP1B1 ATP2B1 ATP6V0E1 BAALC BBC3 BCKDHA BDKRB2 BIRC5 BLTP2 BMP2K BPTF BRCA1 BTG3 CACNA1I CADPS2 CALB2 CALD1 CAMK2N1 CANX CAPZA1 CAST CAT CAV1 CCL22 CCNC CCNE2 CD9 CDC40 CDC42BPA CDC7 CDH22 CDIPT CDK16 CDK9 CELSR2 CFAP69 CFHR2 CHMP7 CIRSR CLEC3B CLEC5A CLSTN3 CNTFR COL10A1 COL14A1 COL19A1 COL5A2 COLEC10 CPLX2 CRABP2 CRCT1 CRH CRISP1 CSDC2 CSDE1 CTNNA2 CTNNB1 CTRB1 CXCL6 DAPK1 DCLRE1B DDX39A DKC1 DNAJB1 DNM3 EIF2S2 EIF3K ENPP1 FAAP100 FAM124A FAM162A FGF3 FKBP11 FLRT2 FNBP1 GABBR2 GNG10 HIF1A HOPX HSPB1 IFT25 IRF1 IRGC KIF5C LGALS8 MAT2A MYB MYLK NDUFAF8 NPC1 NRCAM NREP PHC1 PIK3R1 PLBD1 PLCB1 PLD1 PLSCR1 PON2 PRC1 PRSS53 PXDC1 RALBP1 RETREG1 RIDA RIT2 SERPINH1 SOS1 SRSF3 SUN1 SUPT20H SYNJ2BP TEPSIN THBS1 TMEM259 TPR VCX3A WHRN ZNG1A

Column: NIHMS636733-supplement-1.xlsx-Supplementary_Table_7-Unnamed_32
Caption: We searched publically available databases, published reports, and our unpublished sequencing data (**Supplementary Table 1**)
Genes (142): ACKR3 ACYP1 ADGRG1 AFF2 AHSA1 AKAP9 ALDH2 ALDH3B1 ALKAL2 ALMS1 AMFR ANKRD27 AOPEP AP1S2 APP ARFIP2 ARHGAP11A ARHGAP25 ARHGAP32 ARL3 ASAH2B ATP13A3 ATP1B3 ATP2A3 ATP2C2 ATP5PF ATRX BBS2 BDH2 BDNF BIN1 BMP1 BOD1L1 BRCA2 BRIX1 BRWD1 C1orf159 CACNA2D3 CADM4 CALB1 CALCR CAMK2N1 CASP3 CBFA2T3 CBFB CBLC CCL20 CCND1 CCNF CCR1 CCR10 CDC5L CDH16 CDK1 CDK13 CDK5R1 CDKL4 CHD9 CHRNA3 CKAP4 CLMN CLSTN2 CNN1 COBL COL1A1 COL2A1 CPA3 CRABP2 CRY2 CRYAA CRYGD CSF2 CSF3 CSNK1D CTDSP2 CUL4A CXCL1 CXCL16 CXCL9 DCLRE1C DDX5 DKK1 DNAJB6 DNAJB9 DPT DUSP6 EIF3M ELL EPHA4 ESYT1 FAM199X FAXDC2 FBXW10B FCHSD2 FGF4 FLRT3 FOXD1 GABARAPL1 GALNT10 GNPDA1 HLA-DQA1 HTR3A HYAL1 IGF1R INHBB IRF4 ITCH KLF5 LILRA6 LIMK2 LPIN1 MAPK9 MED6 MTCL1 MYBL1 NAXD OIP5 OXSR1 PDGFB PLBD1 PLCB2 PLSCR1 PON1 PPFIA3 PPM1G PRKCI PSMD14 PYCR1 R3HDM4 RASSF1 SAPCD2 SDHB SHC1 SMIM12 SOS2 SS18 SULF2 SYNJ2 SZRD1 TJP3 TNFRSF9 VENTX

Column: NIHMS636733-supplement-1.xlsx-Supplementary_Table_7-Unnamed_33
Caption: We searched publically available databases, published reports, and our unpublished sequencing data (**Supplementary Table 1**)
Genes (138): ADAM8 AFG3L2 AIM2 AKR1A1 ALDH4A1 ALDH5A1 AMD1 AMT ANKRD36 APH1B ARFRP1 ARG2 ARHGAP19 ARHGAP30 ARHGEF10L ARL4C ASPH ATP2A2 ATP5F1A ATP5MF ATP5MG ATP6V0D2 ATXN1 BBX BHLHE40 BIRC7 BMP10 BMP2K BRD4 BTG3 C12orf43 C14orf39 C1QTNF6 CACTIN CALCB CAMK2G CAMSAP2 CAPN2 CASP1 CASP8 CBR4 CBX7 CCDC22 CCL3 CCND2 CCNG1 CCNJL CCR6 CD44 CDC6 CDKL5 CDKN1A CDKN2D CEBPB CELA1 CELA2A CHGB CHST8 CLSTN1 CLSTN3 CNGB3 COG5 CORO2B CPE CRABP2 CRAT CRYGD CSF1R CSF3 CSRP3 CTF1 CTNNA2 CXADR CXCL14 CXCL2 CYB5B CYP51A1 DCBLD2 DCPH1 DDB1 DNAJA3 DPM1 DPYS DSP DTX2 DUSP5 DYNC1I1 EIF4B EMC9 ESR1 F12 FAT3 FNDC3B FSTL1 GADD45A GADD45B GCFC2 GOLGA7 GPD2 HIC2 HLA-A HNF1B IGFBP6 IGFBP7 IRS2 ITIH4 ITPKA KIF2C KLHL9 LMO3 LYPD1 MSRA MYOF OSMR P4HTM PKM PLCB3 POLR3G PPARG PRG2 PRKDC PSMA2 PSME4 PSORS1C1 PTPN6 RAB5IF RBM4B SHC2 SHMT2 SLC16A1 SPDL1 STAM TENT5A TIMP3 TMED10 TMEM106B TRAF3 VWA5A

Column: NIHMS636733-supplement-1.xlsx-Supplementary_Table_7-Unnamed_34
Caption: We searched publically available databases, published reports, and our unpublished sequencing data (**Supplementary Table 1**)
Genes (138): ACKR3 ADCY7 AGPS AJAP1 AKR7A2 ALDH9A1 AMACR ANAPC5 ANKS6 ANXA6 APOLD1 ARHGAP8 ARHGAP9 ARHGEF12 ARHGEF16 ARNT ATG2B ATP2C1 ATP5F1B ATP5F1C ATP5PO ATP6V1A ATP6V1G1 BAZ2B BCL2A1 BICD1 BMP6 BMP8B BNIP3 BTG1 BUB1 C3AR1 CALML3 CAPN5 CARS1 CASP4 CASP7 CBR4 CCDC28A CCDC6 CCDC85B CCL5 CCM2 CCM2L CCNB1 CCNF CCR6 CCT2 CCT8L2 CD83 CDC42EP3 CDKL5 CEBPG CELF2 CENPQ CFAP91 CHEK1 CHSY1 CHTOP CIRBP CLTB CNTN5 COL11A2 CPNE6 CPS1 CRYAB CRYBA1 CST5 CTSE CX3CR1 CXCL2 CXCL3 CXCR2 CYP21A2 DDB2 DDX1 DHCR24 DHRS1 DHX15 DPT DSG3 DUSP1 DYNLL1 EFNA1 EFR3A EMP1 ENO2 EXT1 FAM89A FBLN1 FBXO46 FHL1 FUBP3 FUT6 FYB2 GBE1 GLIPR1 GRHL1 GRSF1 HLA-B HNRNPA0 HNRNPA1 IDH2 IL17RB KATNBL1 KIAA0040 KRAS LLGL1 MAT1A MDN1 MERTK MLF1 MMP11 NMRK1 NRIP1 PACSIN2 PAFAH1B3 PIK3C2B PLCB4 PSMD1 PTCRA PTH2R PTPN12 PTPRCAP RAD51AP1 RARRES1 RARRES2 RBM3 SHC3 SKAP2 SLC1A4 SLC39A8 TARDBP TMEM259 TNFRSF11B TOLLIP TOR3A ZDHHC14

Column: NIHMS636733-supplement-1.xlsx-Supplementary_Table_7-Unnamed_35
Caption: We searched publically available databases, published reports, and our unpublished sequencing data (**Supplementary Table 1**)
Genes (135): ADH5 AHCY AKAP17A ALDH2 ALDOA AMT ANKLE1 ANTXR2 APCS APTX ARHGDIB ARHGEF17 ARHGEF40 ARHGEF7 ARRB1 ATP2A3 ATP5F1B ATP5F1C ATP5MG ATP8A1 ATXN7 BBIP1 BDKRB2 BMP7 BNC2 BNIPL BST1 BUB1B C12orf75 C1D C2CD4A CA12 CALML5 CARD19 CASP6 CBFA2T2 CBLB CCL20 CCNA2 CCND1 CCND2 CCNE1 CCT3 CCT5 CD160 CD1A CDC42 CDC42EP4 CDK18 CHAC1 CHAD CHD1 CISH CITED2 CKS1B CLP1 CNOT7 CNTN1 COL4A5 CR2 CREG1 CRLF1 CRYZ CSN2 CWH43 CXCL10 CXCL14 CXCL3 CXCL5 CYP21A2 CYP2C18 DDX18 DENND2D DHCR7 DKC1 DKK1 DMAC2L DMC1 DRAM1 DTNB DUSP6 EHBP1 EIF4E EPB41L3 EPRS1 ERP29 FAS FBXL7 FCAR FKBP11 GAB2 GH2 GNA13 GOLGA8F GTF2IRD1 HLA-C HOOK2 HPN IQGAP1 ITGB1 KIF3C LBR LDLR LMO7 LRATD2 MCUB MLEC MLLT10 MLXIP MLYCD MTCL1 NECTIN1 NICOL1 NRCAM OLFM1 PAK2 PDGFA PRKACA PSRC1 PTEN PYHIN1 RAD21 RECQL RFC4 RRAGD SARDH SBSPON SLC2A4 SLC7A1 SOS1 SPSB1 TLK2 TTC13 UBE2M ZHX3

Column: NIHMS636733-supplement-1.xlsx-Supplementary_Table_7-Unnamed_36
Caption: We searched publically available databases, published reports, and our unpublished sequencing data (**Supplementary Table 1**)
Genes (136): ACKR3 ADGRG1 ADK AHSA1 AKIRIN2 ALDH9A1 ALDOB ANKMY1 AP4B1 AP5S1 APAF1 APOA1 ARAP2 ARHGEF7 ARID1A ARID4A ARL4A ASB13 ATP2B1 ATP5F1D ATP5PO ATP6V1A ATP8B1 ATR AZGP1 BCLAF1 BEAN1 BPTF BPY2 BST2 BTG1 C3orf52 C5orf22 C9orf85 CA1 CADM1 CALCR CAMK1D CASP7 CBR1 CCDC102B CCNB1 CCNG2 CCNJL CCR7 CCT5 CD1A CD80 CDC20 CDC6 CDCA7 CEBPD CELSR2 CETN3 CHN2 CHORDC1 CKS2 CLCN5 CMC4 CNKSR3 COMT COPS2 COPS5 COPZ2 CORO1A CRISP1 CTNS CXCL11 CYB5R2 CYP26B1 CYP2J2 CYP3A7 DBF4B DBH DDN DEFB1 DEK DHRS9 DLG4 DNAJC10 DPEP2 DTX2 DUSP6 DUSP8 DUT EDARADD ELF3 ELP3 ERC2 FDPS FH FRAT2 FRMD6 FSTL5 GAA GEMIN2 GJA10 GOSR2 HBP1 HIVEP2 HLA-DMA ID2 IDUA JUN KLF14 KLF5 LRP8 MAN2A1 MME MMP2 MSRA MTCL1 NMRK1 NTM PANK3 PDHX PDZK1 PRKACB PTK2 QDPR RAF1 RGS16 RRAD RRM1 SAC3D1 SELENBP1 SLC2A3 SMAD6 SMC4 SRC TEX30 TLR3 TUG1 UBE2N YBX3 ZNF185

Column: NIHMS636733-supplement-1.xlsx-Supplementary_Table_7-Unnamed_37
Caption: We searched publically available databases, published reports, and our unpublished sequencing data (**Supplementary Table 1**)
Genes (132): ADORA2B AIFM1 AKT2 ALG5 ALPL ANKRD18A APBB2 APOC2 ARFGAP3 ARG2 ARHGEF9 ARIH2 ARL1 ARL6IP1 ASXL1 ATP2C2 ATP5F1E ATP6V0E2 ATR ATXN10 B3GNT2 BAG5 BEX1 BEX4 BRWD1 BTNL3 BTNL9 C11orf24 C4orf46 CA12 CALB2 CALD1 CALR CAMK2N1 CARS1 CATSPERB CCDC121 CCDC6 CCNB2 CCND3 CCNT2 CD151 CD1A CD1B CDC27 CDC34 CDC42BPB CDCP1 CDHR2 CDK7 CEP70 CHN1 CHRDL1 CHST15 CHUK CLPX CMPK1 COPS2 COPS3 COPS5 CORO1A CRH CRISP2 CTAG1B CTAGE9 CXCL1 CXXC5 CYP2C18 CYP4F8 DCBLD2 DCC DDX51 DEFA5 DEFB4A DIRAS3 DNAJB13 DNAJC7 DPT DR1 DYRK2 EDEM1 EFEMP1 EIF4A2 ELP1 EME1 ENTREP3 ERRFI1 ESRRG FOXO3 FXYD3 GAD1 GATA3 GGH GLO1 GPI HGD HK2 HLA-DMB IGSF3 IL18 KHDRBS3 KLK10 KRAS KYAT3 MALL MTHFD1 MTOR NAMPT NEDD8 NEK3 PCDH8 PGR PHTF2 PLEKHJ1 PRKACG PUDP RANBP1 RBM15B RPL12 S100A7 SERPINF1 SFN SGCE SLC52A3 SLC6A14 SMARCA2 SPSB2 TMED5 UBTF URI1 UXS1 YWHAB

Column: NIHMS636733-supplement-1.xlsx-Supplementary_Table_7-Unnamed_38
Caption: We searched publically available databases, published reports, and our unpublished sequencing data (**Supplementary Table 1**)
Genes (130): ADSS2 AIM2 ALKBH1 ALOXE3 AMBRA1 ANKRD27 APOC4 ARHGAP30 ARID4A ARL3 ARL6IP5 ARMC1 ATF7IP ATP5F1B ATP5PB ATP6V1D ATP8A1 ATRX AURKA BAMBI BGN BST2 BTBD3 C5orf24 CALM1 CALM3 CASP6 CASQ1 CATSPERZ CBL CBX2 CCDC68 CCND3 CCNG2 CCSAP CD1B CD247 CD37 CDC42BPA CDC6 CDK8 CEACAM5 CEND1 CERK CFAP410 CHST12 CLIC3 CLIC4 CNP COA3 COL9A3 COPS6 COPS8 COX5B CREM CTNND2 CX3CL1 CXADR CXCL16 CYP1B1 CYP4B1 CYTIP DDX6 DEPDC5 DEPP1 DGKQ DHRS9 DNAH9 DNAJC12 DPYS DTNB DUSP10 DUSP3 E2F6 EDAR EFEMP2 EIF1AY EIF4B ENDOV ETNK1 ETV1 FN1 GAP43 GFPT1 GIN1 GINS3 GNAS GPRIN3 GTF2IRD1 H3C1 HLA-DOA HMBS HSPB1 IL1R1 INPP5A ITGAM KNL1 KRT6B LANCL1 MLX N4BP2L2 NAXE NCAPH NDRG1 NPR2 NR1I2 NSG1 OSBPL1A PEG3 PITPNB PMAIP1 PPOX PRKAR1A RB1 RIPPLY3 RNMT SCGB1A1 SERPING1 SHC1 SIGLEC7 SINHCAF SLBP SMARCA4 SRPK2 TEAD4 TIAL1 TRIM2 VEGFC VPS50 WDR26

Column: NIHMS636733-supplement-1.xlsx-Supplementary_Table_7-Unnamed_39
Caption: We searched publically available databases, published reports, and our unpublished sequencing data (**Supplementary Table 1**)
Genes (134): ADGRL2 ADIRF AGL AIMP1 ALOX12 AMD1 ANKRD36 ANO6 APOH APOOL ARHGAP9 ARL8B ARMCX3 ARPC4 ASF1B ATP5F1C ATP5MC1 ATP6AP2 ATXN1L ATXN2 AURKAIP1 AURKB BBX BCAM BIRC3 BTG1 BUB3 CAMTA1 CAV1 CBFA2T3 CBFB CBX5 CCDC102B CCL2 CCNB1IP1 CCNJL CCPG1 CD1C CD207 CD37 CD3D CDA CDC7 CDK4 CDK5R1 CDR2 CEACAM6 CEP20 CERT1 CGA CGNL1 CLPB CMSS1 COIL COL9A3 COTL1 CPNE3 CREB1 CRLF3 CSTA CTNNA1 CXCL12 CXCL5 CYP1A1 CYP2R1 CYP4F11 DCBLD2 DDX3X DEFB1 DEFB4A DLX5 DNAJA4 DNM1 DOCK4 DSG3 DTNB DTX2 DZANK1 EBNA1BP2 EDIL3 EDN1 EFNA3 EIF2B3 EIF4E3 ELP4 ENPP1 ERCC1 ETV4 FAM216A FOXO3 GDF15 GLUD1 GNG7 GOLGA7 GPI H2AZ1 HBP1 HCFC1R1 HLA-DPA1 HMGCR HSPG2 INSIG2 ITGB2 KCTD3 LGR5 LYRM4 MRPS12 NEK2 NEMF NFIL3 PANX1 PCK2 PKN3 PLEC PPBP PRKAR1B PRKCQ PRSS23 RDX SCP2 SDS SLC12A6 SLC25A20 SLC26A2 SMC4 SNAPC2 SRSF4 TMEM267 TNFRSF1A UBE2C UQCC2 VKORC1 YY1AP1 ZFP36L2

Column: NIHMS636733-supplement-1.xlsx-Supplementary_Table_7-Unnamed_40
Caption: We searched publically available databases, published reports, and our unpublished sequencing data (**Supplementary Table 1**)
Genes (133): ADGRE1 AGPAT1 AIMP2 ALOX5 AMMECR1 ANKS6 ANXA1 AQP7 ARHGAP25 ARHGEF7 ARPP19 ARRB1 ARRDC3 ASIP ATP5F1D ATP5MC2 ATP6V0E1 AUH AVPI1 B3GALT4 BARD1 BCAS1 BEX1 BRI3BP BTN3A2 C11orf58 C5orf22 CAV2 CBFA2T3 CBFB CBX5 CCDC33 CCL4 CCNA1 CD1E CD248 CD47 CD58 CD83 CDC20 CDCA3 CDK16 CDK7 CDKN2B CDSN CDV3 CHKA CHST15 CLDN1 CNIH4 COL17A1 CPE CPNE1 CPNE3 CRADD CTSV CXCL2 CYP26B1 CYP2C9 CYP4F22 DAGLB DAPK2 DEFA5 DHRS9 DHX58 DNM1L DOCK3 DPPA4 DTX2 EDN1 EFNA5 EFNB2 EIF2S1 EP300 EPHB6 EPS8 ERCC2 ERO1A ESM1 ESR2 EXOSC10 FAM107B FGF9 FOXK2 FREM1 GLS GPR15 GRSF1 GYG2 H2AZ1 HADH HK2 HLA-DPB1 HSD11B1 IDH1 IGFBP3 IGSF3 INTS15 KDELR1 KDM5B KIAA0513 MACIR MAOA MAP3K5 MEST NF2 NOAZFP NR4A1 NUP205 NUP62CL PARVB PRKAR2A PRMT2IP PRODH2 PRP4K PSMB8 PSMG1 RAB8A RBP4 SDHA SDHB SERPINB13 SLC2A2 SLC38A1 SNRPB ST6GALNAC4 STXBP3 TEX30 TPI1 VEGFA YBX3 ZHX3 ZNF281

Column: NIHMS636733-supplement-1.xlsx-Supplementary_Table_7-Unnamed_41
Caption: We searched publically available databases, published reports, and our unpublished sequencing data (**Supplementary Table 1**)
Genes (132): ABTB3 AGPS AK2 ALOX5AP AMPD2 ANXA11 AP4B1 ARG1 ARHGAP9 ARHGEF9 ARRB2 ARRDC4 AS3MT ASPHD2 ATP5F1E ATP5MC3 ATP9A AZIN1 B4GALT1 BAZ1A BBOF1 BCDIN3D BEX4 BTN3A3 C2CD5 CALR CBL CBX6 CCDC3 CCNB1 CCR8 CCR9 CD36 CD48 CD52 CD79B CDC42EP3 CDCA5 CDK2 CDKN2C CEACAM1 CEACAM3 CEBPD CHRNA5 CHST11 CHSY1 CLMN COASY COL5A2 COXFA4L3 CRABP1 CREBBP CREM CSNK1A1 CSNK1E CYB5A CYTH4 DAZL DCAF6 DCAF7 DEGS2 DEK DNAJA4 DNM1 DOCK2 DRD5 DUSP3 DUSP9 DUX1 ECEL1 EGF EGR1 EIF3B EMID1 EPB41L4A EPHX2 ERBB3 ERCC3 ESM1 ETS1 ETV5 EXOSC1 EXOSC7 FABP5 FRMD4A FRS2 FZD3 GNAS GSS HAUS3 HCLS1 HDAC5 HERPUD1 HSD17B12 IGFBP7 INKA2 INSIG1 INSIG2 KLF9 KRT18 LRATD2 MARCKSL1 MDFIC MITF MIX23 NUP155 NUP88 ODC1 PABPC4 PREB PRKAR2B PROZ PRPS1 RAD50 RAD51C RBBP8 RELN SETD9 SLC11A2 SLC38A3 SLC39A6 SLC6A14 SMIM29 SNRPA1 SNRPD1 SPN STARD10 TFAP2A TMEM230 WNT5B XPOT ZNF593

Column: NIHMS636733-supplement-1.xlsx-Supplementary_Table_7-Unnamed_42
Caption: We searched publically available databases, published reports, and our unpublished sequencing data (**Supplementary Table 1**)
Genes (134): ADA2 AHCYL1 AKIRIN2 ALPK3 AMPD3 ANXA4 APBB2 ARHGDIA ARHGEF12 ARID4A ASAH1 ASAP3 ASNS ASXL1 ATP5PB ATP5PD ATXN1 B4GALT2 B4GALT6 BAG6 BAZ1B BET1L BFAR BTG3 C11orf58 C15orf62 C1QBP C6orf15 CADPS CAMK2B CCDC6 CCND1 CCNG1 CD14 CD207 CD5 CD53 CD9 CDC42EP3 CDC6 CDCA7 CEACAM3 CEBPD CENPA CEP135 CEP83 CGRRF1 CLDN4 CLDN5 COL18A1 COL26A1 COQ2 CORO1A CPLX2 CRNKL1 CSF3R CSNK2A2 CTSL CUX1 CYBA DCAF10 DDX10 DEPTOR DHCR24 DKK4 DNM3 DOCK4 DTNB DYNC1I1 EDIL3 EDN2 EIF3H ENPP1 EPHB3 EPHX2 ERCC4 ERF ETV2 EXOSC8 FABP5 FAH FAT1 FBL FGFR3 FSTL1 FXR1 GABRA1 GPATCH11 GPR22 HADHB HERPUD1 HIC2 HLA-DQA1 HMBS HMGB2 IGF2BP2 INPP4B INSIG2 IRF4 KCTD18 KLHL23 KRT8 LAMB1 MAX MEF2C MKRN1 NALF2 NIBAN1 NXT2 ODF1 PAM PARD6A PRKCA PSD3 RAB4A RAB6A RAF1 RALA RHOBTB3 RIGI SCG3 SLC50A1 SLC6A3 SMARCA2 SNRPD1 SNRPE SOX2 SSX2IP TBX2 TIAL1 TMA7 TRAPPC11 YARS2 ZWINT

Column: NIHMS636733-supplement-1.xlsx-Supplementary_Table_7-Unnamed_43
Caption: We searched publically available databases, published reports, and our unpublished sequencing data (**Supplementary Table 1**)
Genes (125): ADGRG2 AHR ALDH5A1 ALX1 ANAPC10 ANXA5 ARHGDIG ARL17A ARSA ASB1 ASCC1 ASPHD2 ATAD2 ATP5MC1 ATP5ME ATXN7L1 BAIAP2 BCAT1 BEX4 BID BMI1 BTN3A2 C1RL CA12 CALB1 CC2D1B CCDC80 CCNB1 CCNB1IP1 CD248 CD44 CD6 CD74 CDC34 CDCA3 CDCA8 CDH4 CDK8 CEL CELA2B CEP68 CHAC1 CHD1 CHTOP CLDN9 CLPB COL4A1 COTL1 COX10 CSTA CXADR CYB5R1 CYLD DAP DDX21 DDX60 DEFB4A DHCR7 DHRS2 DNAJA1 DNAJA3 DOCK4 E2F4 EFCAB6 EFHD1 EGFL7 EIF4A3 ENG EPHB6 ERAP2 ERCC5 ERG FADD FAM149B1 FAM174B FAM3B FBLN2 FERMT1 FGFR3 G3BP1 GABRA5 H4C3 HLA-B HLA-DQB1 HMGN1 HOXA1 HSP90AA1 IMPA1 ITGAV JMJD6 KRAS LAD1 LAMC1 LETMD1 MEIS2 MLLT11 MVP NALF2 NAXE OIP5 PARD6B PCYT1B PRKCD RAF1 RALB RB1 RCL1 REG1A RESF1 RXRA SCG5 SMC2 SORBS2 SORD SOX11 SPDL1 SUSD6 TCAF2 TEX10 TGFB3 TJP1 TMPO TNFSF10 TRABD2A ZBED8

Column: NIHMS636733-supplement-1.xlsx-Supplementary_Table_7-Unnamed_44
Caption: We searched publically available databases, published reports, and our unpublished sequencing data (**Supplementary Table 1**)
Genes (130): AIFM1 ALG8 AMIGO2 ANXA7 AP4B1 APTX ARHGEF40 ARL4A ASCL1 ASH2L ASRGL1 ASS1 ATF7IP ATP5MC2 ATP5PF BAMBI BBS4 BCAR3 BCL7A BIK BNIP3L BRCC3 C6orf120 CA7 CAPN13 CCDC85C CCDC93 CCNB2 CCND1 CD300A CD58 CD8A CDC42EP1 CDCA8 CDH12 CDK1 CDKN1B CDV3 CEND1 CFAP299 CFHR2 CGRRF1 CHEK2 CHIC2 CHSY1 CKS1B CLMN COL4A2 COL6A3 CREB3L2 CSTF2T CTSG CXCR1 CYBA CYP39A1 DBF4 DDT DFFB DHRS3 DLC1 DNAJB6 DORIP1 DPT DSCAM DUSP2 DUSP6 EEIG1 EFNA2 EGFL7 ELAVL2 EMILIN2 EML4 EPHX2 ERCC6 ETS1 ETV5 FAM20C FBXO6 FCHSD2 FCRL2 FGB FGFR3 FGFR4 FHL1 FOXI1 GABRB1 GATA2 GATA3 GRIK2 HLA-DQB2 HLA-G HMGN3 HSP90B1 HSPA13 HSPB1 ITGAE JAK1 KDM3A KLF9 KTN1 LBR LCN2 LMBRD1 MRPL9 MXD1 PDE4C PDIA4 PHKG2 PIK3C3 PRKCG PRXL2A RANBP9 RECQL RGN RGS2 RHOBTB1 RIOX2 RTF2 SCARB1 SIGLEC15 SPRR1B SRL SUZ12 TIMM22 TNFSF13 TNS2 TOP1 TOX3 TUFT1 ZC2HC1C

Column: NIHMS636733-supplement-1.xlsx-Supplementary_Table_7-Unnamed_45
Caption: We searched publically available databases, published reports, and our unpublished sequencing data (**Supplementary Table 1**)
Genes (131): ADGRE1 AIMP1 ALKBH1 AMMECR1 AP3S1 AP4E1 ARHGDIA ARL5A ARMC8 ASGR1 ATAD1 ATAD2B ATF4 ATL2 ATP5MC3 ATP5MF BBS4 BCAS3 BCAT2 BET1 BKGD BLNK BSG CA9 CAPN8 CCNB2 CCND2 CCNE1 CD36 CD83 CDC20 CDC42EP1 CDC6 CDH16 CDK1 CDK4 CELSR2 CERS6 CFHR2 CHD9 CHFR CHRNA2 CHTOP CIMIP4 CIRSR CKS2 COL5A1 COL5A2 CORO1A CRIM1 CTNNAL1 CUTC CXCR2 DCPH1 DDOST DENND4A DHX8 DKC1 DOK7 DPYD DPYSL2 DUSP1 DVL3 DYNC1I1 EFNA3 EGR3 EGR4 ENO1 ENSA EPHA5 ERCC8 ERLN EVI2A FABP3 FAM50B FANK1 FBXO40 FCGR3B FCRL2 FDFT1 FGG FLI1 FLNB FLT1 FNDC8 FURIN GABRR2 GADD45G GDF15 GFRA2 GUCY1A1 HLA-DRA HNRNPD HPF1 HSP90AB1 HSPB1 HSPD1 INPP5F JUN KDM4B KIFBP KYNU LDHA LGALS3 LLGL2 MEF2D MPC2 MRPS35 MXI1 NHERF4 NSG1 PDE4DIP PDK1 PIWIL1 PSMC1 RB1 RNF43 RPL13A SEC14L2 SERPINA5 SNAP25 SPRR3 ST3GAL5 TF TFPI TM9SF2 TNNC1 TRIP10 UBAP2L UBE2D2 ZNF185

Column: NIHMS636733-supplement-1.xlsx-Supplementary_Table_7-Unnamed_46
Caption: We searched publically available databases, published reports, and our unpublished sequencing data (**Supplementary Table 1**)
Genes (126): ACKR3 AIMP2 ALOX12 AMPD3 AP4M1 ARHGDIG ARMC10 ARMCX3 ASGR2 ATE1 ATF3 ATF6 ATP5MG ATP5PD AURKA BCAM BCHE BCL6 BIK BMP7 BSG BTG1 C11orf96 C3orf52 CACNG3 CACYBP CAPZA2 CCND3 CCNE2 CCT2 CD40LG CDC25A CDC25B CDC42EP3 CDC42SE1 CDK2 CDKN1C CELSR2 CGA CHGB CHKB CHMP2B CHRM5 CHST2 CISH CKS2 CLK1 CNOT8 COL6A1 CORO1A CPVL CRISPLD2 CYTH1 CYTL1 DDX39A DDX3X DLG1 DLG2 DMD DST DUSP10 E2F2 EFCAB6 EFEMP1 EGF ELMO1 ELOVL5 ENOPH1 ENPP1 EP400 EPB41L4B EPS8L3 EXO1 FABP3 FAM89B FAS FGL1 FLRT1 FLT1 FMO2 FSTL4 FZD8 G0S2 GAD1 GBF1 GBP1 GFUS GNB1 GREM2 HLA-DRB1 HNRNPM HSP90B1 HTRA2 ISG20 JMJD1C JUNB KANSL1L KDM4C LAMB1 LDLR LMNA LOXL2 MAN1A1 MKX MYC NALF2 NEDD4L PECAM1 PHLDA1 PIM2 PMS1 RASSF2 RBM48 RRM2 SAMM50 SIAH2 SLC16A2 SNAP91 STX1A TAS2R4 TFRC TMCO1 TMEM176B TNNI1 VEGFA VIL1

Column: NIHMS636733-supplement-1.xlsx-Supplementary_Table_7-Unnamed_47
Caption: We searched publically available databases, published reports, and our unpublished sequencing data (**Supplementary Table 1**)
Genes (124): AK2 AKAP19 ALX3 ANAPC10 AP4S1 APEX1 ARL17A ARLN ARRB1 ASL ATF5 ATG12 ATG16L2 ATP5ME ATP5MJ ATP5PO AURKB BCAP29 BET1 BGLAP BLM BRWD1 CALB2 CALCOCO2 CAND2 CATSPERB CCNG2 CD47 CDC45 CDH1 CDH11 CDH16 CDK2AP2 CDK3 CDK5R1 CDKN3 CERS1 CHGA CHIC2 CIITA CLDN5 CLINT1 CLK4 CMTR1 COL26A1 COL4A5 COL6A2 COPA COTL1 COX7B CPOX CRYZ CSGALNACT1 DAPK2 DBN1 DDIT4 DDX3Y DEK DLG3 DMPK DUSP8 DVL3 E2F6 EIF4E3 ELOVL6 ENTPD5 EPB41 EPPK1 EREG ETS2 EZH2 F13A1 FANCA FBXL14 FBXO32 FBXO4 FEZ1 FOXA1 FRAS1 FXR2 GAA GABRA3 GABRB1 GAP43 GCN1 GKN1 GRM7 GRPEL1 HBE1 HLA-DRB3 HNRNPU IDH2 IGF2R ITGA4 KIAA2013 KLC1 LAMP2 LONP1 MAGEC2 MANF MAP3K5 MAP4K4 NAGA NPAS3 PDZK1IP1 PKIA POLR3K PPFIA1 PRDM1 RRAGD SERBP1 SLC1A4 SLC25A15 SMARCA5 ST3GAL6 TERF2IP TEX30 TGM1 TMEM204 TOP2A TP53BP1 TUBG1 UBE2H WFDC2

Column: NIHMS636733-supplement-1.xlsx-Supplementary_Table_7-Unnamed_48
Caption: We searched publically available databases, published reports, and our unpublished sequencing data (**Supplementary Table 1**)
Genes (126): AKAP1 ANAPC10 ANGEL1 APBA3 APH1A ARL4A ARRDC3 ASAH1 ASS1 ATG2A ATG7 ATM ATP5PF BAG3 BCAS1 BHLHE40 BIN1 BLMH C5AR2 CAMK2A CAMSAP1 CASD1 CBX3 CD2AP CDC6 CDH11 CDK2AP1 CDKN1A CDKN3 CEACAM5 CHAF1A CHD9 CHGB CHRNB2 CIAPIN1 CKM CLEC4A CLN5 CMC2 CNOT2 COL5A1 COLEC12 COPS5 CPT1A CPVL CRAT CSF3 CYP1B1 CYRIA DCANP1 DDIT3 DDX23 DEDD DIDO1 DMAC2L DNAJC24 DPEP1 DR1 DYRK1A EDN1 EP300 EPHX2 EPYC ERC2 ERF ERN1 ETS1 F12 FAM50A FANCB FBXL18 FCMR FGA FHOD3 FNDC8 FOXC1 FOXD2 GABRA4 GAK GALNT3 GALNT8 GATM GBA3 GFI1 GLUD1 GOLM1 GSPT1 HAUS5 HEY1 HLA-DRB4 IARS1 IL2RG INPP5D KLF4 KLHL7 KRAS LBH MAN2A2 MAPK1 MAPK13 MEDAG MEF2D NALF2 NDUFB2 NREP NRP1 PHLDA2 PLEKHS1 PMCH PPP1R2C PPP1R3A SBF1 SERPINE1 SIAH2 SLAMF7 SLC26A2 SLC27A5 SNRPF STC1 THRB TMPRSS6 TOR1A TRAP1 TWF1 UBE2J1 UGCG
